Paper: PMC8516536
Gene lists read by software from the paper's tables and supplementary files (Rummagene). Names were converted to human gene symbols, whatever the organism studied; row order is not kept.

Column: BMRI2021-9949272.nxml--Genes
Caption: (0.54899∗normalized expression of ENPP2) + (0.19472∗normalized expression of UGT1A10) + (0.34727∗normalized expression of XDH) (**Table 1**)  6 KRAS-associated metabolic genes to establish the risk modelCYP2S1GPX3FTCDENPP2UGT1A10XDH
Genes (6): XDH, ENPP2, UGT1A10, FTCD, CYP2S1, GPX3
